Paper: PMC5608624
Source: Rummagene, which extracts columns of genes from supplementary tables. Genes are given as human symbols even where the study used another organism, and not in the table's order.

Column: nihms840675.nxml--Nearest_Gene
Caption: known to be associated with tauopathies (AD and PSP)25, 33. Results are displayed in **Table 4**  Associations of known AD and PSP SNPs with the neurofibrillary tangles and pleiotropic outcomesSignificant SNPs from AD GWAS*CR1BIN1INPP5DMEF2CCD2APTREML2HLA-DRB5ZCWPW1NME8EPHA1CLUPTK2BCELF1PICALMSORL1MS4A6AFERMT2SLC24A4DSG2APOEABCA7CD33CASS4Significant SNPs from PSP GWAS**STX6EIF2AK3MOBPMAPT
Genes (13): FOXP1, POLD3, PTPRD, RAG1, CHAC1, SLC29A4, SMYD3, PRKAB2, ABTB2, SGK1, HS3ST4, CDKAL1, ATP10A

Column: nihms840675.nxml--Gene
Genes (27): EPHA1, PICALM, CR1, STX6, DSG2, HLA-DRB5, CD2AP, SLC24A4, CELF1, NME8, MAPT, ZCWPW1, TREML2, MEF2C, CASS4, SORL1, ABCA7, PTK2B, APOE, BIN1, CD33, CLU, FERMT2, EIF2AK3, MS4A6A, MOBP, INPP5D
